Paper: PMC11326948
Source: Rummagene, which extracts columns of genes from supplementary tables. Genes are given as human symbols even where the study used another organism, and not in the table's order.

Column: mmc2.xlsx-Table_S7-Table_S7_PLS1_set_with_significantly_positive_z_scores_derived_from_PLS_regression
Genes (1969): PLAA ZBTB2 ANKS1B FBXO44 TBC1D14 FARSB NHSL1 TATDN2 ZDHHC14 LYPD1 EPHA5 TTC23L CCDC157 CDC42 HERC4 MAST3 MAPK1IP1L ZBTB18 TAF10 C6orf89 ADGRL3 NAV1 SKIL CEP19 GPR88 RYR2 ALDH8A1 NEUROD1 TUNAR PTPN13 ZDHHC24 CHCHD3 ASTN1 CFAP276 HGH1 CEP57 TMEM107 ODF2L IL12RB2 NHLRC1 CREG2 PCDH8 PHC3 SYP PRR12 ZFP69 GPRC5C HIGD2B RBP4 LINGO3 FZD8 ATP8A2 USP14 MRPL44 LEPR CTBP2 LRRC56 ZNF628 PTGER3 SERPINF1 EP400 DLG4 SYT17 YWHAB RFX3 ARHGEF25 SLC30A1 BBC3 DISP2 PRKN CDH9 NKAIN4 CACNA1H LY6H MBLAC2 HMGN1 YWHAH DLGAP4 PDYN CMAS SRD5A3 PLCB2 ACADL RAB8B EPHA6 KCNQ3 MMP16 HSPH1 DCHS1 NPDC1 SUMO3 FBXL16 ACP1 CACNA1E RAP2B UPP2 CMSS1 RHBDD2 SLC5A3 EFNB3 CYTH3 C11orf97 CSNK1G3 USP10 SIVA1 TSPYL2 KIAA0319 C1orf50 SMPD3 KYAT3 SHANK1 COG6 TIPE1 TIPE3 TNKS2 ZNF84 TTL CAMK1D ATF6 PDIA3 LRFN5 FAM171A2 MPP2 FAM110C PCSK5 PAPSS1 TIAM1 CYP46A1 NUDT11 MAP2 TMEM200A PTPRO BSN ETNPPL CACNG8 RUNDC3A LNX1 DUSP23 STRN3 PODXL SREK1IP1 CSMD3 DDA1 GPR78 PRRG3 PCLO MBP PIM2 GPALPP1 OPHN1 LY6E CALHM6 PYDC1 TAB2 CDH2 CMBL UBA52 ICAM5 CFAP44 PRXL2B LYRM9 CCNI2 CHST15 TRAP1 SLC49A4 SULF2 CLBA1 HSPA14 NPY5R ATOH7 ZCWPW2 BPHL CDH3 DERL1 PAPOLG BLOC1S1 GLRA3 ESD PALMD RGS8 KMT5A H2BC9 RTN4RL2 MATN2 SMIM29 CNOT4 SFMBT2 DMD HPCA ZMAT2 SSBP4 IL1B PLPBP CCDC90B PIWIL4 ZNF215 DMGDH PRAF2 GPM6B L3HYPDH TAMM41 BFSP1 GMDS WDR13 CACNG3 NPTX1 YWHAE SCN3A FSCN1 CACNB3 EPHA4 DAAM1 PANX2 SH2D5 PPP2CB C14orf132 ZNF577 TMEM8B JAKMIP1 THY1 CIMIP2C NIT2 DERL3 PINLYP ENC1 CRY2 SRR TRAPPC6B POMK PGAP3 SLC30A3 PRPF40A PLPPR2 NUPR2 RPP30 PGAP4 NALCN AP1AR DLL3 ANXA11 THOP1 CCL28 VPS39 ADCYAP1R1 BRWD1 TBC1D10A HECTD2 ORAI2 KCNAB2 GNG12 PSD3 RPL39L ERI2 CNTNAP3 TRAPPC9 CCDC120 KPNA1 GNB1L P2RX2 VSTM2L BABAM2 TMEFF2 CDK5R1 KIFC2 A1BG MZT1 SAR1A RASGRF2 FYN SMIM10L1 GCNT1 RAC2 CYB5B COA8 CYB5D1 SLITRK2 SMIM30 DMXL2 AHDC1 BMAL2 CDK20 HHIPL1 RAPGEF4 CHRNA3 SPATA31G1 SDHAF4 MAN1B1 GNG2 PGAM5 NAPB RIIAD1 INTU GRM5 GFOD1 RGS20 JPH3 PYGO2 PGRMC1 MIS18A PGAP2 ACVR1B MNT TAFA1 RASGEF1A ERC1 SMAD3 CDKL5 LRRC37B KCTD12 ATL1 ADGRG6 MEST MSL3 DENND6B HES5 POC1A PCDH1 YWHAZ MRPS10 AJAP1 SPATA33 ZNF517 CSNK1D PKIA WBP11 OTUB2 CCK CASTOR1 STIM1 FHOD3 ASPHD2 PTDSS1 ARID1A GRIA2 HNRNPU GTF2F2 PSD IP6K1 ERO1B PLCH2 PID1 IDUA APOE SLC29A4 TRIB3 OLFM1 LXN RTN4R GSR PPIL6 GALNT17 SV2B NCAM1 SOCS2 WFS1 SETD3 PTRH1 AK5 CALHM2 NR2F2 SERTM1 BTBD3 ING5 NIBAN2 TXN C2CD2L FFAR1 KIF22 IGFBP5 MICAL2 FZD1 DGKB TXLNB NXNL2 CD24 DNAH2 TSPOAP1 CAPZB TM2D3 DNAJB5 PTPRA FAM20B FRRS1L SLC16A8 KCNG3 ZNF699 FHL1 MSANTD1 DBN1 TM2D2 PPM1N PAK1 PKD2L1 KDM2A FAM107A ARPC5 METTL9 SLITRK4 ISG15 TAFA2 KIAA1549 SVOP PAX6 TLN2 GRP DMRTA1 FKBP1A LARGE1 THNSL1 KCNMB4 WFIKKN1 MAPKAP1 MRPS33 ARL16 CTNNB1 LIMD2 HSP90AB1 ABHD2 APMAP ST8SIA3 CFD DRD2 DAB1 HBZ AIFM2 BHLHE22 TKFC JPH4 ARL6 NCAN ZNF510 THRB C6orf118 CHL1 FABP3 MAPK3 C2orf80 TSLIG3B LMF1 ZFAND5 PPM1E LIN7C RASAL1 ENOX1 RPRML PGBD5 F12 KCNV1 CCDC3 LRRC57 MOB1B FBXO41 DOC2A BZW1 EPS15L1 NRG3 RNASEH1 RBBP5 CCSAP LRRC61 TERF1 KCNH3 APRT SLX4 TRPC4 MRPS6 PYCR1 DNAJC12 SLIT3 GRAMD4 B3GALT6 TMEM158 EXTL3 FBXW9 ZNF391 AP3S1 TMEM130 RAB3A NFKBIE CABIN1 VEZT CAV2 MANEAL ARRB1 STRN4 DLG3 TFPT MBOAT7 ARRDC1 HCST TMEM198 SLIT1 METTL26 MR1 RPL36 TSPAN4 CNIH3 ENY2 CHPF LARP1 KPNA3 ACAP3 GPATCH2 HOPX B4GALNT1 PLXNA1 SNCA PPFIA2 BCAN DNAJC14 SIRPG LINGO1 NFIB RAE1 NBN SYNPO MTMR12 IQSEC2 RBM45 DCLK2 CIMIP6 CPT1C ENSA PACSIN1 SYNPR CFAP119 PRRT2 CAMK2D EGR3 ZNF449 FGD6 CEP89 TNNT1 RASA1 ECHDC3 PPP1R1A ZNF883 PRICKLE2 PTTG2 CRYM DNAH12 KHSRP TMEM63C TEAD1 NACC1 NUP50 BAIAP2 EXD2 C1orf52 SMARCD1 AP2B1 TG ZNRD2 SLC7A4 NDFIP1 COL10A1 ZWILCH SHISA5 NAA30 TNFRSF10B USP9X HAUS3 TMEM263 BCR M6PR ADGRB3 UROS CMTM4 OR14I1 MGAT5B ZNF516 CABYR TBC1D26 DCTN5 MATR3 SAMD14 DGKI KIAA1549L PDE3A CAPG TBC1D32 ILDR2 NUMBL CADM1 CPLX3 AHRR PSMB2 DGKZ KMT2C IL33 DEAF1 ARHGAP28 PPP4R4 RNF10 RTN4RL1 PTBP3 IGFN1 CACNA2D1 ZNF572 PACRG KCTD4 GARIN1B ACTB FBLN2 PEX19 NAMPT ARSB COCH B4GALT2 FZD7 SCPEP1 FAM181A PNCK WDR82 PIK3R2 EXOC6 PRKG1 SSTR2 INPP4B TUBA4A DRC5 ACTR3B QTGAL TMSB10 KRTAP17-1 MYL12B TMEM53 DNAH14 CPLX2 NDUFB1 VPS37B CHD5 DNAJC10 PPP3R1 SPATC1L HTR2C CPNE4 NSG2 EHBP1L1 ZNF727 GALNT5 PDZD4 CERS6 RAB39B POMZP3 UXS1 SCAPER ZNF711 RAD18 CELF5 ADGRG1 VPS13A PPP1R2 HDIP1 SEMA5B TBPL1 DPYSL3 DNAAF11 FAM174B DYRK3 HNRNPL MED29 RFTN1 ABCB8 VCP CAP2 CAMK2A FAM187A TGFBR3L DLGAP3 BBLN RHOT1 NKD2 PDE1A GALNT18 ZNF667 NCCRP1 PTGES HOMER2 PRKCG FAM204A SLC60A2 SUB1 ACKR1 NCAM2 RGS7BP NBDY YPEL1 CALML3 CALM3 PARD3B NPHP1 ZNF26 ARB2A MEF2C CORO1A RPTOR NEURL1B NTNG2 ZFR2 GPRASP3 SELENON CDH10 FKBP1B GABRA5 NELL1 DNM1 NRXN2 SLC38A7 KDM5B TCAP TIMP2 ZSCAN18 CLINT1 PFDN6 TP53I11 NEUROD2 PLIN5 PRPH2 RIOX1 LOC728392 PCDH15 SYNGAP1 PACS1 EMX2 ADAP2 CRMP1 FBXL18 AFF2 GNG10 EPHA10 PCDHGA3 GRM1 EXOC5 MRC1 SEMA4A POLR2L EZR PTER HTR4 ST6GALNAC5 ACTN1 NRP2 MAGED1 CTSO TOLLIP SEMA6B SLC68A1 MAGIX FBXO3 LRRTM2 ZNF589 ARL10 FILIP1 PRKCI DOCK4 C1orf53 FAM241B CTC1 C1QL3 NSD3 MDGA1 RYR1 TRNT1 SYT5 THTPA C19orf12 JPT1 CHSY3 ATOSB MOB3A ARHGAP6 B9D1 SMARCA1 MAPRE2 CEP170B UBE2Q1 TMEM17 CADM3 WDFY4 MTA3 KDM4B RIMBP2 DPH5 PELI1 FOXG1 COPS8 FGD1 DACT1 TTC7B BASP1 YDJC CDK16 JPH1 MRPS27 GPRIN1 CALU ZMIZ2 AP3B2 VPS37D GOSR2 LRP1B DCC OPCML KCNN3 ACOX3 B3GALT1 MAP3K10 GLT8D2 GPR83 SYT11 HGSNAT WWC1 CPSF6 MAMLD1 VHL MARK1 CHGB NDUFC2 CDK17 CSNK1G1 TEK KIAA0513 KIF3C TRIO MTMR3 CFL1 DDX49 SCN3B ZNF233 NEDD4L SEMA3D ARMCX5 C8orf34 TOX3 NYAP2 CFLAR PRR36 TNFRSF14 GGCX APOC1 GABRB3 MT3 PYCR3 SCN2A DNAL1 SPRN PPP1R9B SNAP91 NT5DC3 PRPF4 TECPR2 RECQL4 C1orf115 WDR62 RRP7A GSS SLA TRPC1 PLPPR4 ZNF575 DENND1A ZCCHC17 ZNF19 RASAL2 UNC13A RIN1 PCDHGC3 S100P CYP26B1 ADIRF SPTBN1 SUSD1 CFAP251 RALGPS2 MAFG DDI2 DRAXIN POTEF PSORS1C1 GPD2 RECK AGAP2 GALNT2 TMEM87B CHID1 CCDC59 LRRC2 LETM1 RANBP3L PTHLH CDH4 TRAIP CHTF18 ASIC2 KCTD17 LMBRD2 MIPEP PUSL1 COL21A1 SPINT2 GUCY1A1 LGALSL TCEAL1 PYGL CAMSAP3 KCNB2 SLC35F2 CREG1 LDAH ATP6V1C1 EIF4EBP1 JUN ATP6V1H PALM2AKAP2 ZNF469 RGMB CAMK4 SIN3A NOL4L IQCJ RABL3 CSNK2A1 EPCAM KLK12 TMEM234 MED13 SAMD9 COL4A1 SLC24A3 CCL17 CEBPA ARHGEF33 DIAPH2 ARNT2 BDNF MAP3K5 TTC8 SPIN1 STON2 CHCHD6 GLUD1 SLC26A4 MESP1 GPR137B INHA RPL27A RNGTT NPM3 TLL1 H2BC13 ERBB2 DYNLL1 DPY19L3 BIRC3 DDX54 MARK4 AGAP3 KSR2 OGA AP2A2 RNF2 H2BC12 PLPPR5 TRIM24 DYRK2 DDRGK1 ZNF674 ACTR1A YKT6 FXYD6 SIN3B BTC NME3 PEA15 SBF2 RSPH1 DLGAP1 CENPO CCND3 PITHD1 CCKBR PGAP1 RILPL2 GLOD4 SLC16A2 SH3GL3 CHRM3 CPNE6 RAB40B PPM1M GNPTAB KLK7 ZPR1 NADK2 PPP1R37 DUSP8 GRB2 ANKRD6 ACSL4 PSRC1 MYH7 GJD3 RAPGEFL1 AKAP5 NLGN4Y GALNT14 NSMF AVL9 WNT4 DNAH5 TADA1 CCDC6 CACNB1 LPCAT3 C1QL1 CLDN19 HSD11B1L TAF9B OGG1 CORT CARM1 RMI2 LRRC8B BORCS7 ZWINT ZNRF3 SPTLC1 ADGRB1 SARAF ERLIN1 AGK CFAP92 PCDH20 BEGAIN ALPL TNR OTUD6B COPZ1 GRM7 EFR3B NPTX2 UBR5 RYR3 CENPW ABR ERFE TENM4 CFP CCNA1 PTPRS CLXN ABHD17C RFC5 SLC39A4 SIRPA IGDCC3 TRIM27 VXN EPHX1 DHX58 ZNRF4 SH3GL1 ENTPD6 SAP30BP GABBR2 EEF1AKMT4 DR1 UNC13B DPP6 GABRA3 CCIN COL4A2 SAXO2 SLC22A10 NLE1 PHF24 PPP3CB SLC35D4 FOLR2 PCK2 PNMT PWWP2B RIPOR2 ZNF74 FZR1 EPN1 TMEM43 FXYD7 LRRN2 PIP4K2B TMEM59L TMEM47 CEBPD EEIG2 FAM185A MAL2 REV3L VCF1 SCGN TBC1D24 ATRX CPAMD8 ZNF846 WNT10B CNTN3 GTF2E1 GDA SRF SYT4 PPEF1 TRIM71 LRRTM1 ELMO2 TMEM150C SLC60A1 RASGRP1 EIF2B3 TCF4 WDR17 ATP2C1 LIG3 SOWAHA OLFM3 RAMP1 LRRC45 AGPAT1 STARD7 LDOC1 CSGALNACT1 FAM149A PLEKHG5 CRYBB2 IFNGR2 ZNF749 AMZ1 PHF13 NR2F1 DIAPH1 TRAPPC5 ATP6V1D MIER2 LAMP5 ELAPOR1 PRKCD HRK RIMS1 RITA1 LSM3 DNAH7 TSPAN14 RNASEH2A GGCT RAB27B TMEM215 SLITRK1 CAP1 TRIM36 HNMT KDELR1 HTR1A GUK1 E2F3 FAM13A NWD2 SIMC1 CTNND2 KSR1 ANKRD13B PARD3 SGSM2 DNAL4 CARMIL3 MRPL49 PRR5 SYT7 DRC11 CPSF4 C2orf81 CX3CL1 FUOM SGPP1 ZNF764 MAPKBP1 GPC4 SUMO2 CCNH ADRB2 SHANK2 WDR97 TSTD1 SPIRE1 CAMK2N1 ZNF706 CHRM1 NABP1 ARHGDIA ELAVL1 RDM1 LDB1 GMIP STUM PDE4DIP SOBP PAFAH1B3 CCNY CUL4B DIO2 C1QL2 RNASEH2C CBFA2T3 MED8 ADAD2 DOK6 ATP23 TLE1 SLC52A2 NOLC1 GNAZ UFM1 CCDC148 ARF3 TSPAN18 FANCG SOS1 TXLNA LONP2 PALM ATP8A1 GIT1 IFT52 SIRAL1 ELFN2 STX17 IRS2 PRSS35 TIMP1 TTPAL FAM220A PTPN3 SH3RF1 ACTBL2 CREM GABRB1 GCNA TOPBP1 EID2B MKNK1 FOXRED2 DAP NEK10 FBXO2 WDR1 MFSD12 CLMB TCTN1 ZNF337 LPCAT1 LRRC4B SLC4A3 SEZ6L FAM171B RUNX1T1 TMTC1 MRPL1 AQP4 SRSF12 EFNB2 MAPRE3 BTG3 IRF2BP1 SSTR1 SLC25A23 ALKAL2 MALL LHX2 UNC5D PRRC2B CUL7 TAC3 PLK2 H2AC4 BCL9 CES4A ATCAY DUSP18 PCNX1 FARP1 CLEC4G CEBPZOS ZCCHC18 CPSF7 EXPH5 IFT27 MAPK8IP3 NKAIN3 NAF1 GAS2L1 BTF3L4 CCDC112 WFDC1 HRH1 SMARCD3 FGFR4 RRAS2 ZFAND3 GPR155 SIDT2 MINK1 NPTXR SEMA4F KCTD16 SHISA4 FAM241A CCDC171 WIPI2 RRAGB ANK3 PHF20L1 ZRANB3 USP11 CMIP WDR5 CMTM8 SIGLEC11 MYL5 CHMP1A SCYL1 MARK2 AK4 B3GAT2 BAHD1 NTRK3 OSBP GTF2I ZNF780B DPF1 NEXMIF MRPL37 PTPRG VWA7 SEH1L CELF3 SIDT1 TOMM34 DHDH ARMC7 SCN9A KLF10 CEP126 CYSRT1 RASL10A WDR86 METTL1 TMEM108 RAB15 ANTKMT KLK5 CANT1 TUBB8B SNX32 ATXN10 CNOT12 NLGN3 ADGRV1 ACVR1 GSPT2 GDPGP1 NEURL1 GNAQ ZMYND11 SPA17 WASF1 MED19 SFRP2 KIRREL2 UBE2S ADCK5 ACVR2A KIF21B ATXN7L1 E2F5 PRSS2 COP1 UBE2NL PM20D2 EGR4 RAB36 CPE RLBP1 TRIM14 TDG PCDHGC5 LRRIQ1 ARID4A FOXK2 AGBL4 CORO1C SORBS2 WDR25 ARL15 SLC35F5 PRPF38B ZNF532 DTWD1 OGT SAMD15 KCNK2 WIZ SYN1 SLC1A4 SLC6A15 ZNF831 HEY1 OPA1 ACKR3 RNF215 UBALD1 CHN1 PHACTR1 NEUROD6 KCNQ2 IGF1 ST6GAL2 NNT ZFTA GLUD2 SP3 SYN2 APP GLP2R FIGNL2 YJEFN3 NECAB2 GRIA3 RCN1 RAPSN GRK6 NDN LSP1 MPV17L2 SAPCD2 NRGN MGRN1 APBA1 TEKT5 NETO1 SKP2 ME3 PTTG1 WDR44 CHP1 CATSPERQ PTPRZ1 MIEF2 RASSF7 DUSP4 UBQLN2 XPO7 TYRO3 KDM3B THSD1 NPY PLB1 PDGFC MBD5 ZNF432 DHRS2 MEAK7 ADRA2C CLVS1 ZNRF1 MYCBP2 PCNX2 TPM1 CGREF1 LGI4 OCRL NLGN4X ANO3 INKA1 SLC39A3 PHAF1 MCTP1 PKNOX1 ERICH3 SH3GL2 PLPPR3 MLF1 CNN3 ZNF677 ERC2 DNAAF4 ATF7IP2 CLCC1 GDI1 TFDP1 CXADR CPNE7 SEC61B PIANP PITPNM2 MYB CEP78 GNS CHD3 KCNE4 GABRA2 CRLS1 CLUL1 MGAT4B ZNF773 TMEM51 TMOD2 CALN1 SOCS7 FLVCR1 GPT2 TIMM50 GRIN2C VTI1A PPP6R1 ARGLU1 LAMB1 EFNB1 RBM15B LRRC73 MSL1 IFT20 UCHL3 LIN37 RSPH9 HNRNPH2 DNAJC6 BTNL9 PML DDX6 ZNF91 LRFN2 ZNF286A UBE2R2 PBX4 NLGN1 NICN1 ZNF37A LMTK3 ACOT8 PCOLCE2 IGSF22 COL23A1 ITPKA GSTM3 GMFB RFT1 LMO3 MCFD2 NOPCHAP1 ZNF436 SYT16 LMO7 OTUD4 KLHL36 TNFSF13B CTXND1 ZNF140 DGKH CYRIA RAB3D NOS1AP MTF2 PNMA8A PTPRN2 RARS1 CAPZA2 SLC8A2 LGI1 SPEG SDC3 COG1 RNF150 SLC1A2 CYFIP2 AP5S1 DOCK7 NDUFAF7 TMEM240 TENM2 GLI3 B3GALNT1 OSBPL11 FABP7 UQCC6 CNIH2 TBC1D17 ANKRD50 ANK2 LDB2 EPOP HPCAL4 VPS26B EPN2 H2BC5 NECAP1 LUZP2 HAAO KIRREL3 XKR4 SST NCBP2 SPRED3 NRXN1 TDRD9 RAB7A ARID1B IL13RA2 CTRB2 RAB23 GPR176 PDE2A PROSER3 KIAA1143 CHPF2 PTPRF KCNG1 LRP11 FHIP1B HBQ1 TTC3 KDM1B CSMD1 OR2A14 CRACDL SWSAP1 KDM8 RFC3 PABIR2 NAV3 ADGRB2 THRA TP53BP1 DOC2B DNAJC13 VSIG10L WDR7 SH3BGR DDN TMEM160 AP1S1 HMGCR HIC2 ACOT2 CELF1 MAN1A1 ZNF580 RABGAP1 KIAA0753 SLC17A7 PNO1 MRE11 TUBB6 EXOC4 L1CAM GREB1L PTPRJ GINS2 PSMD8 IFT22 CCDC71L LRRC42 PGM2L1 PLXNC1 CNR1 GTF2H5 CASK ATG12 LCLAT1 CDC42BPB RXRA EXT1 CTXN1 DPYSL4 LRRC27 LRRC3B MACROD2 ACTR3 FIBCD1 GNL3L GNPNAT1 ATP7B FSIP1 CDC6 MRPL28 PHLDB3 ST6GALNAC6 ARPC2 TMEM121B XK WDR54 WNT7B UTP11 SAXO4 GSTM5 TENM3 DVL1 EXOC7 IRF2BPL CTTNBP2NL FAM131A TTBK1 SPRED1 NIN ADM5 ICAM3 PBX2 ZNF214 TSC22D1 ITPRIPL2 SHANK3 NUDT21 SYT1 SCYL2 INSYN1 PHF14 MRTFB FRMD3 PALLD NKAIN2 ZNF608 GPM6A TMEM254 H2BC17 ATP6V0A4 HACD2 SOX4 NPY1R PLXDC2 NR2C2AP NUTF2 C10orf88 SLC15A2 STAT6 NECTIN1 PCDHGA12 PXMP4 CASP6 SLC25A22 FKBP14 RTBDN IMMP2L FERRY3 MAZ RPN2 CYS1 GSKIP CNGB1 RAB2A RGS14 NEGR1 PHYHIP MAPK8IP1 DLG2 GUF1 H2BC15 GPHN EXTL1 SLC25A44 SIRPB1 MEIS3 RAP1GAP TOP1MT NPTN PPP1R8 CHERP ZDHHC16 MRPS17 ADCY2 FAM151B RAB35 EFTUD2 HNRNPLL AVIL MMD C1QTNF2 MAPK1 ADNP KCNA4 MMP17 TECPR1 ADIPOR1 CNTN1 ZCCHC12 TTC9B LRRC7 CNKSR2 NOL4 VASH1 FOXJ3 ZNF613 TENM1 STOML1 TBC1D13 NDUFAF8 MAP3K7 NRSN2 TMEM242 AFAP1 MEGF11 RADX NLGN2 CLIP3 BOD1 SF3B4 NEK6 RIN2 ATP9A HCK PTPRR PACRGL CDYL2 P4HA2 ATP2B4 CLPSL1 ZNF541 IL34 DOP1A POLR1B CELF4 DCAF7 TUSC3 TNIK NR4A3 AKIRIN2 BAIAP3 CAMK1 ROBO1 TOR2A MAP1S NELL2 B3GAT1 MANSC1 PABPC1L GRIN3A SLC30A10 SF3B3 CEP83 GNG4 CPNE3 C2CD4C ENAH STX1A AFDN CACNA1C CCDC85C SIPA1L1 SPPL3 GRIK2 TM7SF2 ZNF229 RIPK2 CNOT9 KBTBD6 GRIN2B MLIP SCGB3A2 AUNIP LRCH2 BZW2 TMEM181 CA11 NDC1 TNNI3 TMEM238 MORN3 ZMYND15 BATF3 PDGFB RUSF1 ANKRD33B RSPO3 SHISA7 LTBP4 ASCL2 RAVER2 USP25 ZNF512B INKA2 PTGER4 NNAT MOXD1 ZC3H8 ZC3H12B DNAH9 LINGO2 MLLT3 ABRAXAS2 DACH2 TUBB2A CHST9 GRIA1 PABPC1L2B CCDC86 CAMKV GGN PPIL4 JAG1 ENO4 CANX CNRIP1 SMIM10L2B TMEM91 DGKA GHR RASL11B FBXL2 BRD3OS LONRF2 MERTK PCDH19 SPHKAP ERI3 CPNE5 DYDC2 SLC22A9 RAPH1 STYK1 ZMYM3 MYO16 BTBD9 MED14 MYRIP SMAP1 ZNF518B NUS1 NPPA RAB3B PRR14L FAM117A INTS6 ANAPC1 RAB12 ARHGAP18 ARHGAP33 SDAD1 NOVA2 HNRNPC RIPOR1 CDH8 SMIM10L2A POMT1 EMID1 EXD3 FAM161B NR2C2 STK32C CSF1R TEX2 PSIP1 PAK3 CCDC28A CDKN2D NOL9 MAST1 R3HDM4 DNAAF10 CSPG5 HDGFL3 PLAC9 VSIG4 XYLT1
